Paper: PMC7311772
Gene lists read by software from the paper's tables and supplementary files (Rummagene). Names were converted to human gene symbols, whatever the organism studied; row order is not kept.

Column: Data_Sheet_2.xlsx-Table_S4-Table_S4_Upstream_Analysis_Only_significant_p_0_05_hits_are_shown_FDR_significant_hits_are_in_yellow
Caption: known distribution to the algorithm predicts a cytoplasmic localization, in line with our findings (**Supplementary Table S1**)  Click here for additional data file
Genes (286): ABCG2, ABL1, ACIN1, AFF1, AGT, AGXT, AHNAK, AKIRIN2, ALDH1A2, AMOT, AMOTL1, AMOTL2, APC, AR, ARF4, ATAD2, AURKA, AXIN1, BAX, BCKDHA, BCO1, BCO2, BIRC5, BMI1, BRAF, BRD2, C1QL4, CALCOCO2, CAPNS1, CASP7, CCAR1, CCDC80, CCDC88C, CCN5, CCND1, CCNDBP1, CCNK, CDC27, CDK1, CDK12, CDK2AP1, CDK4, CDKN1B, CDX2, CETP, CLEC1B, CMKLR1, CNOT6, CNOT6L, CNP, CNTFR, CRABP2, CSF1, CSF1R, CTBP2, CTNNB1, CUL1, DAB2, DCLK1, DDX17, DDX4, DGCR8, DICER1, DNAJA1, DNMT3B, DPPA4, DROSHA, DSP, DVL1, DYRK1B, E2F3, E2F6, EBF1, ECM1, EGFR, EGR3, EHMT2, EIF2AK3, EIF4G2, EMD, EMP2, EPHB2, EPHB6, ERBB2, ERBB4, ESR1, ESR2, ETV5, F7, FAM120B, FAM3B, FASN, FEV, FGF4, FLOT1, FOS, FOXD3, FOXM1, FOXO3, FOXO6, FSHB, FZD1, GCM1, GDF2, GJA1, GLDN, GLI1, GNA14, GNAQ, GNAS, GNRH1, GON4L, GPC3, GPI, HGF, HNF4A, HNRNPF, HOXA11, HOXB4, HOXC11, HRAS, HSPH1, HTT, IFT88, IGF2BP1, IGFBP2, IGFBP7, INHBA, ITGA5, KDM3A, KIF3A, KLF4, KLF8, KMT2A, L1CAM, LEO1, LGALS1, LGALS3, LIN28B, LIPE, LMNA, MACROH2A1, MAPK15, MARCKSL1, MBD3, MED1, MEDAG, MEN1, METTL8, MINDY3, MITF, MLLT3, MMP9, MSC, MTA3, MTOR, MTPN, MUC1, MYCT1, MYH9, NCOA2, NEDD4, NF2, NFYB, NHERF2, NIBAN2, NODAL, NPM1, NR2F1, NR2F2, NRCAM, NRXN1, NTF3, NTRK2, NUPR1, OGT, ORAI3, OSTM1, PARG, PCBP2, PCGF1, PDE3A, PDS5B, PELP1, PEX5L, PHF19, PHIP, PIERCE1, PIK3AP1, PIK3R1, PIM1, PKD1, PKP2, PNPT1, PPP1R1B, PPP2R5A, PPP5C, PPRC1, PRDX4, PRKAA1, PRKAG3, PRKAR2B, PRMT5, PROP1, PSEN2, PSMC5, PSMD10, PTGES3, PTK6, PTP4A2, PTPA, PURB, PXN, QRFP, RALA, RARG, RB1, RBL1, RBM14, RDH16, RECK, REST, RGS2, RGS20, RND3, ROCK1, RPRD1B, RPTOR, RRAD, S100A1, SBDS, SELENOS, SETD7, SFN, SGK1, SH3TC2, SHCBP1, SHH, SIRT2, SIRT6, SKP2, SLC27A1, SLC27A4, SLC39A4, SLC3A2, SLIT2, SMARCB1, SNAI1, SNRK, SNRNP70, SOX11, SOX15, SRGAP1, SRY, ST8SIA1, STAG1, STK11, STX2, TAF4, TCF3, TCF4, TCF7L2, TERT, TFPI2, TGFB3, THBS4, THOC5, TIMM50, TNFSF13, TOPBP1, TP53, TRPV6, TSN, TWIST2, UBR5, USP3, VAPB, VHL, WNT1, WNT10B, WNT4, WT1, YAP1, YY1, ZBTB17, ZKSCAN3
